Paper: PMC1779520
Source: Rummagene, which extracts columns of genes from supplementary tables. Genes are given as human symbols even where the study used another organism, and not in the table's order.

Column: gb-2006-7-5-r42-S7.txt--Symbol
Caption: left hand side shows comparative data from an earlier study [6]. Additional data file **7**  Additional File 7Expression data of Class III genes  Click here for file
Genes (304): ZFX, MTR, BIRC6, DDX17, TUBB6, SELENOI, POP7, SLC25A37, ZNF652, SAP30L, NPY1R, MCM6, SLK, CTBP1, TOR3A, AKR1C1, POLR3B, BARD1, ZNF708, EXT1, DTX3L, FABP3, CXCL12, HK2, ABHD12, H2AC6, CLPTM1L, CREBBP, NAB1, ODF2, RPS13, SMG1, UPF3A, LNPEP, S100A11, AGO2, TGFBR1, UAP1, AIMP1, NEK1, FGF1, TRAM2, MAN2C1, ADAMTS1, GMNN, FOXC1, ATP6V1H, PHB1, ARMC8, TNRC6B, MAPRE2, OGT, ZNF155, TFAP2C, CDK14, PHF21A, NPTXR, TM2D2, EIF4G1, ZNF292, CEP350, SUOX, KIF1B, CSTF3, SMYD5, TRIB1, ATAD2, SOX4, PMP22, NBL1, AMOT, PPP1R2, PCLAF, ASB1, SMAD5, CDKN3, SLC1A3, PPP1R12A, RNF38, HUWE1, FOXRED1, CLPS, DESI2, ENPP2, GNA11, ACKR3, PWWP2B, BASP1, NET1, RBM6, CREB3L1, POLR2J, MAP3K1, PCDHA6, FOXO3, NDUFAF1, TRIO, CAV2, RANBP3, FRMD4A, MYO18A, TRIP4, NAPB, TMED10, SSR1, ID2, RECQL5, GORASP1, NLGN1, BCR, LARP4B, STK35, LMO7, MTRF1L, BRD8, GNAS, PWP2, RPS28, TBX3, SRPK2, MRPS27, PHLDB2, CASK, MICALL1, GPC6, MSN, TRAF3, CDK2AP1, SRPRB, PTGS2, COPS2, NRBP1, CAPRIN1, NCS1, SMURF2, SGK1, MARF1, INSR, STK3, PMP2, ANKRD13A, PSME4, GYG1, RALA, DDX47, CERT1, PTPRZ1, VEZF1, CD276, EHD4, QTGAL, PALM2AKAP2, WBP11, ADSL, PSMD5, EPOR, IFITM2, WBP1L, STX7, OSTF1, TCIM, MRPL36, VANGL1, NEK6, HMGN3, PEG3, FBXL12, ATXN2L, ASB14, TFRC, RELN, SF1, NXF1, PSIP1, GABRB1, UTP3, GCC1, LRTM1, FAH, ST13, SLC20A2, COPS8, TBC1D7, H2BC21, SPRY4, BUB1, PCP4, CD34, PSME2, TERF2IP, SUCO, NIPBL, MFAP1, NHLH1, USP31, MARCHF6, WWTR1, HBS1L, TAF1B, KCNJ6, PDE4DIP, SSX2IP, ADD3, PNPO, THBD, DIDO1, PIP4K2A, TSC22D1, SLC12A2, EGFR, PTPRO, F3, EIF5, GOSR2, PWP1, EIF1AY, KLF9, FARP2, ZNF500, NUTF2, KDELR2, LY6G5C, GRK2, PBX1, NUDT16L1, GLIPR1, PRPS2, CSRP3, ATAD1, USP3, RBM5, TACSTD2, ANAPC1, GATD3, TMSB10, ATP5PB, INPPL1, SCGB3A2, FYCO1, HIBCH, UBE2E2, ERBB2, ING4, MANF, ARIH1, MTCH1, IGF2, C1QTNF1, FBXO3, CENPE, ADH1B, GUCA1A, SOCS2, QKI, SNRPA1, MT2A, MECOM, TAF11, LGMN, TBCB, FAR2, FNTA, MN1, PNPLA4, KRT23, NDUFV2, CAVIN1, TUSC2, ZNF436, VCP, SERPINA7, ANKRD10, DYNLL2, APPBP2, CD55, SLC12A4, AGFG1, PRDM15, TBX2, PSMD10, DNMT1, TTLL5, NECTIN3, ATP2C1, SOX9, ALDH3B2, RPL18, SH3PXD2A, DPAGT1, ROR2, EIF2AK1, ZC3H4, SRRM2, CYP1B1, TENT2, ADD1, RPL28, AMACR, SSBP2, NCK1, RALY, RNF157, SESN3, PGGT1B

Column: gb-2006-7-5-r42-S1.txt--Symbol
Caption: additional data are available with the online version of this paper. Additional data file **1**  Additional File 1Expression data of Class I genes  Click here for file
Genes (394): ID3, PSPH, UTP3, SYN3, MYLIP, STX7, GADD45B, ZNHIT3, RHOBTB3, VCAM1, EHD4, NEK7, ENAH, VAMP4, PLAU, FEN1, MMUT, PTGS2, ADISSP, AGPS, HMGB2, ZFHX4, ZNF469, HEBP1, LETMD1, MCL1, LRP11, SOCS3, WDR1, HK1, ZNF436, GPNMB, KLF4, KCNV1, ZMIZ1, PITPNC1, VEGFA, BAG3, VMP1, ZFP90, FHOD1, SSB, STAT2, EIF3J, GAD1, AMOTL2, ECHDC1, CHD1, PDPN, SIGMAR1, ZNF587, BEX1, TMOD3, WDR11, PHC2, SKAP2, EXOSC8, DKC1, RGS4, NFKBIZ, CEP78, ZNF217, KRR1, NR3C1, SOCS2, CPEB4, FMN2, KLF6, GNPNAT1, SMPDL3A, GATA2, TNFAIP3, SP1, TBX3, SLC44A1, RBM8A, HNRNPAB, SERTAD1, FYN, RWDD2B, PPHLN1, NFKB1, MAGED2, MIS18BP1, MYADM, GIT2, CCNL1, DGKH, SERTAD2, HAPSTR1, COPS4, C5orf15, JARID2, GAGE5, KHDRBS3, HBP1, EIF1, USP21, ARHGAP35, PPP1R15B, ADAMTS1, SLC25A37, TP53INP1, BDKRB1, PTPRO, PHLDA1, SERPINE1, CDKN1B, ING4, PPP1CC, EXO1, GPC3, PURB, ITGB3BP, BRCA1, MAK16, PARP16, MPV17, PTK2, PAWR, ZNF33B, TPGS2, RYBP, MTMR4, RHOB, LSM5, UBE2H, TUBB6, SDHA, SLC6A15, DUSP5, HK2, PLAT, OGT, KLHL22, SFTPC, SMAD7, MT2A, SNX2, CKAP2, WWTR1, DDIT4, REV3L, ATP13A3, INHBA, OGN, NKX3-1, THYN1, CDC25C, DUSP6, SACM1L, DNAJA1, CAND2, FBXO25, YWHAG, MSMO1, PRDX3, HOMER1, RRP15, SCAMP2, BCL10, ZNF347, DDB2, YEATS2, PNN, CSGALNACT2, STXBP5, SPRY4, EIF2S3, TNKS, MRPL34, DOCK10, UBR5, RCOR1, PSAT1, UBE3D, IL7R, PLEKHJ1, PELI1, DPCD, ATP6AP2, DDX21, EDN1, NUB1, CRBN, ELMOD2, TRIM33, TIA1, APOA2, SCAI, BCOR, ST3GAL1, NAV3, SH2B3, SRXN1, NUP98, PIM1, SOCS5, PCNA, SRSF3, ADGRE3, ACSL3, SLC2A14, LUC7L3, SETDB2, GDF3, TBL1XR1, ZNF281, FOXF1, HLTF, NUF2, CKAP4, F3, TOP2A, IGF1R, MED17, DDIT4L, TTC19, TNFRSF10D, ID2, NEDD9, PPM1D, MLH1, HBZ, SPTLC2, CCL2, MT1H, SLC30A7, TTC3, SPRY2, COQ8A, ENTPD7, FGA, RAD1, LRRFIP1, ATP5ME, ATP6V1A, CRK, MORN4, ISCA2, NIP7, NUDT9, MAGEF1, APOBEC3B, SLC25A40, MARCKS, CPNE3, MEX3C, BCAR1, NFKBIA, RPRD2, CD274, IL13RA2, VEGFC, PPP1R18, FGF7, H2AC18, RNF141, TENT4A, FHL2, CBFB, MDH1, KLHDC2, NUP88, SH3BGRL, SPATA6, TSHZ3, CCNG1, ARID5B, C1orf21, UNK, IRF2BP2, NSUN2, NUSAP1, KBTBD2, RRP1B, NFE2L1, UPP1, EMP1, FNBP1, SNAI1, MYBL1, TPD52L1, AGO2, UBL3, BTN3A1, ATPAF1, INTS2, GPRC5B, CCN1, NOP16, AGFG1, CGGBP1, HIVEP1, SASH1, KBTBD6, KLC4, DTWD1, FPGT, EBF1, RAD21, KIF15, LRRC59, SOX9, NAMPT, MT1G, PRKAG1, FZD4, EPB41L2, BAALC, CCN2, KIF18A, ZNF652, PSG1, AURKB, SLC2A3, TIMP3, BDH2, MYC, KRT18, FAM217B, GATAD2A, MRPS25, PLK1, MKRN1, SRF, TAF1, KLHL24, IER3, PFKFB3, SYNCRIP, SLC35A5, ATXN2, POLE3, MTAP, CD99, UCK2, EBP, STEAP1, RAB40C, MATR3, ENC1, ATF3, EGR3, NF1, GEM, KBTBD7, NOTCH1, TUSC2, PAQR8, GSPT1, XPOT, FAM117B, CRYZL1, ANGPTL4, MAPKAP1, SCOC, HAS2, CKS2, MNS1, RPL12, PPIG, SPOCD1, PDGFA, ESM1, PANK1, MSN, PDLIM5, TCIM, ETS1, ALDH3A2, NIPSNAP2, GBP1, PSAP, TBC1D5, IP6K2, HSPA8, UAP1, JUNB, SERPINB2, KDM4A, SLC27A3, NDUFS2, LRRC8C, PYGL, CPEB2, KIT, SACS, SGK1, JMY, IRF2BPL, PDIA3, HACD3, SRSF2

Column: gb-2006-7-5-r42-S5.txt--Symbol
Caption: peaks of expression were generally delayed as compared to FGF treatment. Additional data file **5**  Additional File 5Expression data of Class II genes  Click here for file
Genes (1015): WDFY1, HRAS, TFPI, ZNF140, GNPDA2, DNAJC4, TMBIM4, SCAMP2, MOB1B, BNIP2, PDK2, NUP62, TOR3A, SLMAP, S100A11, PFN1, PCNP, DDX3Y, DUSP16, SYNGR2, SSBP3, ARL1, ARPC4, PLXNB1, WDR41, OTUB1, PSMB7, HNRNPR, PLOD2, MIMS2, ETNPPL, DENND2B, EIF3H, LSM4, TUBB, PLS3, MAGEA2, EHMT2, CHFR, CABIN1, MPPED2, CBL, PSMA3, GANAB, PTPRS, EIF2B5, ZMYND11, GATD3, ZNF451, KDM6A, SLC25A22, GLIS1, RAB18, SOX4, NR1D2, MYH10, LIFR, WDR13, FRYL, R3HDM4, VPS26A, SRSF10, SMARCC2, PPP2R1B, TM9SF3, SRFBP1, PRPF18, SMARCB1, FIGNL1, CTSF, LY6G6C, BCOR, CAPN5, ARNT, TBC1D12, CDC37, FAM107B, LRCH1, ZNF20, SEC22C, SMU1, ORAI2, REST, FBXO3, EVI5L, TTC33, PRDX3, TRPC4AP, SPTSSA, CD2AP, CTNND2, SCARB1, GEMIN5, PTPN11, POLDIP2, ACTR3, FZD6, CAPNS1, SLC67A1, SCARB2, STX5, CD58, ID2, SERPINF1, PPP1CC, ACAA1, SCOC, GLG1, PCF11, RLIM, IL18, CDK6, BLZF1, AQP4, MRPL37, ZNF83, DNTTIP2, WAC, PIKFYVE, MAN1B1, FAM199X, HAPSTR1, USP4, NES, IGF2, ARAP1, DYRK1A, WDR77, FBXL3, FCGRT, RHBDD3, VCAM1, ATRN, SENP3, NECAB1, YLPM1, STRN, STIM1, VAT1, RPA3, SRP72, MRPL42, ALG1, HSD17B11, MAFB, ZFAT, PTAR1, RPS6KA2, PRPF40A, HNRNPH3, MED24, MYLIP, GATA2, ETS1, TADA3, MRPS6, POR, MYO5A, TMEM120A, ZCCHC9, FBXO21, GRSF1, CNTNAP1, MIS18BP1, CCT8, NUS1, MEN1, SPANXA1, POLK, TAOK1, GSS, SLC4A3, PHACTR2, HDLBP, ARHGDIA, ZFAND6, RIOK3, PYCR1, ITGA6, FAU, ALDOA, IRF2BP2, DDX3X, ADAM15, PLIN3, GPX1, TCERG1L, PRDX2, RYBP, PAPSS1, TULP3, YWHAZ, SHC1, ZBED4, DNM1, PDE8A, GNA13, PPDPF, SMAD7, FAM3C, STK39, MAP2K7, ENPP1, TYK2, TGFB1I1, TEAD1, SRSF3, SLC39A1, CREB3L1, TCERG1, LBR, SETD3, NLK, CDC25B, CAPN1, NREP, TSPAN13, RIF1, TMED7, HINFP, SCAMP4, CD80, GMFB, RCBTB2, FZD2, SLC39A13, SRP54, DDHD1, CALD1, NPTN, DERL1, PRKD3, SEMA3F, SATB2, ALG3, AIMP1, GAA, PSMD14, MAPKAP1, ETV5, GTF2E1, DDX21, MARK3, CCDC80, VPS35, PRAME, NMD3, SCAF11, UBE2D1, G3BP1, SYNPO, NAV2, ZNF473, G3BP2, HIGD1A, EFNB1, CYP2J2, WDHD1, PHLDB1, EIF1AX, NOAZFP, ARHGAP1, AMIGO2, RAD51B, ALG8, SLC35E3, KLF3, SET, PRSS16, NCSTN, PGM3, CPEB4, CARNMT1, KIF1C, RCC1L, GAR1, NR3C1, HAGH, RABAC1, ITGB6, MTPN, PMPCB, WWP2, ZNRD2, COPS2, UBL3, CIZ1, RANBP9, TOMM70, IFRD1, EDN1, PMVK, RHOF, B3GALT4, EIF1B, YME1L1, GPI, RAB27A, TXN2, GOLIM4, NAV1, SMNDC1, TMPO, CRELD1, WSB1, PXDN, DDX47, ZBTB43, ATP6V0A1, STARD7, PAWR, CHORDC1, KIF21A, KPNA4, DDX17, NUCKS1, THUMPD1, FUBP1, APBB3, CCDC88A, SRSF11, MAN2C1, FRA10AC1, PPP1CA, MTUS1, CBX6, BLTP1, GOT2, SLC36A4, CCNC, HBP1, PPP6R3, RGCC, NPDC1, TFRC, HOMER1, GFM1, TMOD3, NDUFA1, RNF123, LPCAT3, L3MBTL2, C5orf15, WWC2, ERBB2, ACTA2, PITPNC1, HES1, TOP1, SLC9A1, TENT4A, SLC22A17, C6orf62, ARID4B, HDAC11, ATP6V1C1, PHKG2, ADGRB2, ECI1, CAND1, SHISA5, ITM2C, CAMK2D, CPNE1, RPL23, TLR5, ASS1, RFXAP, DICER1, IQSEC1, CSNK1E, SRPRA, CELF2, TMX3, RRP1B, AXL, METAP2, EIF3J, EVI5, C19orf25, CCNE2, ACSL4, SLC16A3, SLC9A8, SLC25A1, SRP19, BICD2, RABEP1, CLPTM1, DHX40, SPART, MAST2, TCEAL4, LCLAT1, DOCK10, PPM1D, MOB1A, RARS1, SELPLG, GRB2, USP21, KRT19, GEM, P3H3, GABBR1, NECTIN1, ING3, NFKBIA, TNFAIP3, SLC2A1, RAB1B, FOXP1, SRGAP1, ZMYM2, OAF, HLA-F, ECHDC2, TRAPPC1, PPP1R14C, GALNT3, CYB5B, UAP1, MPI, CDV3, PDCD2, SPTLC1, HAT1, SNX4, SNAI1, PCGF5, COPE, NSMF, HAUS2, ADAM19, RANBP1, CIAO3, MGST1, ARFGEF1, DHX36, RAB11FIP3, SDCBP, AGTRAP, PTBP3, TRABD, ERG28, RBM15, HNRNPH2, ANKRD13A, SRA1, ATN1, SLF2, RUNX1, ENTPD6, TUBG2, OSGIN2, MIER1, SUPT6H, ZNF654, PTPN23, RNF114, WIZ, UTP11, POMP, DYNC1LI2, PTGFRN, PSMC2, OPA1, PSMD11, NPHP1, MECOM, SKP2, COL4A2, SMIM29, RPS6KA5, ST8SIA1, ATP8B1, COQ8A, INPP4B, GPSM1, TPD52L2, PAIP1, NKX3-1, SUPT5H, AGT, BIN1, CSNK1A1, H2AZ2, YAE1, MTERF1, RDX, SLC44A2, CST1, CYP2U1, MTF2, NCBP2, KMT2E, FAR1, KANK2, PDLIM5, GNG2, UPF3A, PIGT, FGFR1OP2, TOB2, MAPRE3, TIMM17B, GCAT, DGKD, DTWD1, MYLK, SH3BGRL3, PPP1R13L, POLRMT, EPHB2, RABGGTB, OGDH, SCML1, C9orf40, CDC73, DNAJB6, HERC4, WAPL, RAB36, GPC3, ITGAV, SPATS2L, SMAP1, B3GALT6, TMED5, DMPK, SLC35F5, LRSAM1, ASXL1, GNAS, METTL9, SLC22A5, DCAF10, ZNHIT2, MBNL1, EIF2B4, KYNU, HDHD2, AMD1, CGGBP1, CLPTM1L, SMARCA5, SND1, RRP15, THTPA, KDELR2, ARHGAP10, AMFR, RNF8, MRS2, IMPA1, PXN, UNC93B1, PPFIA2, RPS6KB2, SLC35H1, SYT6, TRAM1, ELL2, EIF2S3, CAMTA2, NOL6, FOXJ3, TIA1, OCIAD1, ARRDC2, TFPI2, TTC7A, NT5C3A, CRLS1, NELFCD, UBA1, MR1, MYBL2, OS9, NEFL, C19orf12, MED1, NME4, MIMS1, MRPL30, WHR1, CUEDC2, NT5C, C1QTNF1, P3H4, RWDD2B, IVD, GHITM, STK17A, CRABP2, NAPA, MTAP, PHC2, JMJD1C, TRPS1, HEBP1, HDAC7, MEA1, PPP1R15B, CAVIN1, CYP51A1, FARP1, SERPINA3, UBA52, TSC22D1, RNF138, USP3, UGDH, CPNE3, TARDBP, NUDT16L1, YIPF3, SDC3, SCAMP3, XPO6, SLC35B2, NFIC, EIF2S1, CENPB, MAP2K5, IRF1, PLEKHF2, BMAL1, CCT4, ARHGEF28, JKAMP, ZNF217, RDH10, PPT2, PEMT, USP31, PARD3, MOB3A, RBCK1, ECHDC1, LRRC8C, ERBIN, TMEM234, ATF2, FAM174C, CPM, ACSL3, MARCHF7, DCUN1D1, VPS28, BAP1, FOXN2, COMT, CDK8, SGK1, STK4, PDS5A, TMEM11, DGKA, TP53INP2, VMP1, SLC44A1, USP12, MLF2, HS3ST4, PRXL2A, PTGES2, ZNF644, PLEKHA4, VEGFA, EIF4A2, PIAS3, SPATA6, IFT122, PFKFB3, CDC5L, EHD2, TMED3, MAP3K7, ACIN1, HPS3, LSS, SPNS1, MORF4L2, TIMP3, SREBF2, ANKHD1, TBC1D22A, RAB3GAP2, PHKA1, PPP6C, SRR, RAD21, PTDSS1, TMEM167B, BIRC2, WDR44, PLOD1, PPP1R7, RNF216, NISCH, RNF40, NUCB1, KLRC3, PTPN22, RNF103, IGSF3, MTMR12, ZNF281, TM7SF2, TMX4, DGKZ, SCYL1, KATNIP, PTGS2, MMP11, SH3BP4, PNISR, ZDHHC8, DGCR6L, PPP1R13B, CNNM4, COX11, SFMBT1, LONP1, GSN, MTX1, ARPC1B, RAB30, PDGFRB, CSPG4, WTAP, GRINA, FLOT1, HNRNPAB, KATNB1, ZNF148, MAP4K2, OSER1, ETNK1, ZNF444, IMPACT, STRAP, AGFG1, PPIF, GTF2E2, SELENON, MVK, WBP4, ATP11C, CHMP1B, DESI1, CYCS, SLC35A3, RHBDF1, RAB5A, PBXIP1, LCAT, CRIP2, ZNF133, MED7, GBE1, ZUP1, TBX3, SLC4A2, TNPO1, SYK, PLEC, UBE4B, ITIH3, ELMOD3, MUS81, CD68, SEL1L, MECR, IFITM2, GRHPR, DNAJB9, CSGALNACT2, UBA2, SLC1A3, TMLHE, MGAT1, ARMC8, B4GALT7, RAB2A, TXNRD1, NRIP3, SNX2, HK1, ZBTB1, EBF1, SPCS3, PRPF40B, DCAF6, PCYOX1, LGALS3BP, CBFB, ZMPSTE24, AK2, SRSF2, TCF7L2, CDH19, SYNJ2, LRPPRC, DNAJB11, RAVER1, HSPD1, PANK2, ETFDH, HMGB1, TSLIG1, YIPF5, KRT7, SOCS7, MMP2, NHSL1, SGMS1, PLOD3, RCHY1, HIF1A, TBC1D20, VEZF1, SSR1, PLXNA3, CLSTN3, P4HB, HDGF, PSEN1, KCNMB3, BARD1, NIPSNAP2, ATOSB, NPEPPS, LENG1, BBX, PDXK, SUV39H2, DDAH2, SCAPER, PRKAR1A, MAPK1IP1L, FKBP8, ELMOD2, GINM1, HLA-DRB5, SGTB, GNAL, GOLPH3, SCARA3, PHB2, AGRN, MIB1, ADK, SDHA, POLR2A, LIMA1, TUBGCP2, CCAR2, TCIRG1, MYL2, TMED2, COPB2, IKBKG, STC1, PLEKHM2, PHF1, PROSER2, PAFAH1B2, SFPQ, ARL2, VCP, KLHL22, TEAD3, QTGAL, SPEN, EGFR, TFAP2A, BLOC1S2, SRD5A3, PLXNB2, HNRNPA3, CTDSP1, CANT1, MAGOH, FAM50A, RBM27, CDC42EP4, NEDD1, MED13, ATG13, HACD3, KIF5B, OLFM1, RCAN1, NDFIP2, WBP2, BTN3A1, UCHL5, EBP, PIGQ, PCNX3, TACC1, BAG6, SF3B1, ABHD5, CCDC90B, YARS1, BCKDK, CHD1, HNRNPU, PEX6, GGA2, UXT, MAP3K2, ELAC2, HBS1L, CACNB3, DHCR24, GABPA, CDC40, PIGS, RO60, GNAI2, DDX18, EXT1, TLN1, CEBPG, AAAS, SYNCRIP, PDGFA, TRIP6, RYR3, FAM204A, COL6A2, COL6A1, NOL3, SS18L2, TMEM115, ZNF358, MFN1, LRCH2, SP110, NDUFB11, MLLT10, CDK7, SUCO, INHBA, SHOC2, ASF1A, CCN1, RICTOR, TAF2, CCNJ, BPTF, ZNF664, DHPS, PPP1R12A, TBC1D14, ABAT, ID3, HACL1, KRR1, BTAF1, ZBTB2, TCF4, ANGPTL4, MRPS2, HMGA1, DXO, PSPC1, CCNH, OSTM1, SERP1, TIMP2, DPP3, DPP9, PTPN12, RAB22A, GSTT1, PFKFB2, ERGIC3, PPIL2, INSIG2, DKC1, RRM2B, RAN, NACC2, IL1R1, ADAR, MORF4L1, KDM4B, AUP1, RPE, RANBP6, TRIB3, MAP4K5, NAPG, ACAD8, GLS, VBP1, AREL1, TPRKB, NCOA4, RANBP2, HOXA1, AP1AR, HS2ST1, YWHAG, ARPP19, PNKD, SDHC, ENO1, FHL3, PPP1R2
